Paper: PMC7297996
Gene lists read by software from the paper's tables and supplementary files (Rummagene). Names were converted to human gene symbols, whatever the organism studied; row order is not kept.

Column: 41398_2020_882_MOESM1_ESM.docx-0-Gene
Caption: Oligomers from synthetic rat Aβ**1**  Supplementary Information
Genes (5): MKNK2, CYFIP1, MKNK1, EIF4E, CYFIP2
